Gene lists read by software from the paper's tables and supplementary files (Rummagene). Names were converted to human gene symbols, whatever the organism studied; row order is not kept.

Genes (9): PRR12 SRSF5 TARDBP CASP8 SRSF7 SRSF2 IGHMBP2 SRSF11 SFPQ
Column: 41598_2017_Article_3986.nxml--protein
Caption: manually check the top 10 proteins in the ranked list under 0.5 network (Table **3**)  The top 10 ranked proteins for lncRNA MALAT1(ensemble ID: ENSG00000251562)ENSG00000116560ENSG00000100650ENSG00000116754ENSG00000166986ENSG00000064012ENSG00000120948ENSG00000132740ENSG00000115875ENSG00000126464ENSG00000161547

Genes (10): SRSF11 SFPQ IGHMBP2 CASP8 TARDBP MARS1 PRR12 SRSF2 SRSF7 SRSF5
Column: 41598_2017_Article_3986.nxml--ensemble_ID

Paper: PMC5473862
